Paper: PMC6586617
Source: Rummagene, which extracts columns of genes from supplementary tables. Genes are given as human symbols even where the study used another organism, and not in the table's order.

Column: 41598_2019_45346_MOESM2_ESM.xlsx-AML_deg-Unnamed_0
Caption: Supplementary Spreadsheet 1
Genes (228): ABCB1 ACTN3 ADAMTS1 ADGB ADGRF1 ADPRH AP3B2 AQP8 ARHGAP8 ARTN ASB2 ASIC3 ATP6V1B1 AVPR1B BCL2L10 BEGAIN BIRC7 BPIFB1 C2 C2orf78 C5orf46 CACNA2D4 CACNG4 CAMK2A CAV1 CBS CCDC170 CCN3 CD163L1 CD200R1 CD70 CD93 CDC42BPB CDH13 CDH6 CDHR4 CDK15 CDKN2B CES1 CFI CKM CLIC5 CLTCL1 CNTN1 COL24A1 CORO6 CRABP2 CREG2 CRH CRISP3 CTAG2 CTSV CYP27C1 CYP46A1 CYP4F11 CYSRT1 DCBLD2 DDR1 DDX53 DEFA6 DIO2 DLEU7 DLGAP1 DLGAP2 DNMT3L DRC5 EFCAB12 ENPP3 EPX EPYC F2RL3 FBP1 FCAMR FFAR4 FGF17 FOXQ1 FTO FZD3 FZD8 GAL3ST1 GAL3ST4 GGT1 GLI2 GLOD5 GNAT1 GOLGA8M GPC2 GPR162 GPR55 GPRC5C GRIFIN GSDMC GTSF1 HAPLN2 HCRTR1 HENMT1 HHIP HPD HSPB1 IGF2 IL17RE IL33R IL5RA INSRR IP6K3 IRAG1 ITGA1 KCNJ6 KCNN1 KHDRBS3 KIAA1549L KIF26B KRT17 KRTAP5-11 LCT LDLRAD2 LGI2 LGSN LMO1 LMTK3 LRP2BP LUM LY6G6C MAP10 MAP1LC3B2 MATN1 MECOM MEFV MLXIPL MMEL1 MMP19 MRAS MSC MSLN MYO18B MYO7A NETO1 NHERF2 NKAIN1 NKAIN4 NOTCH3 NPIPB6 NPM2 NTRK3 NXNL1 OR2T27 OR5D16 OTOS PADI3 PAQR6 PDE1C PDZRN3 PGC PID1 PIK3R6 PITX1 PLAAT3 PLAAT5 PLEKHA7 PLXNA2 POLR2F PTGDS PTPRT RAPGEF5 RHCG RHOXF2 RHOXF2B RNF17 RNF224 ROBO1 ROGDI RPRML SCN3A SEMA3B SEMA3D SEMA6B SERP2 SFRP5 SGSM1 SH3GL3 SHBG SIGLEC12 SIGLEC6 SLC24A4 SLC25A48 SLC25A52 SLC34A1 SLC34A3 SLC35G2 SLC44A4 SLC5A5 SLC9A3 SLFN13 SMAD1 SMO SNCAIP SNX25 SORCS3 SOX13 SPACA6 SPAG17 SPATA12 SPOCK1 SSMEM1 ST8SIA5 STC1 SULT1E1 SV2B SVEP1 SYT4 TDRD12 THBS2 THSD7A TLL2 TMEM150B TNC TNFRSF21 TNFSF12 TPK1 TRIM2 TRPA1 TRPM3 TSPAN10 UPK2 USP44 WNK3 ZCCHC18 ZNF385B

Column: 41598_2019_45346_MOESM2_ESM.xlsx-AML_deg-external_gene_name
Caption: Supplementary Spreadsheet 1
Genes (227): ABCB1 ACTN3 ADAMTS1 ADGB ADGRF1 ADPRH AP3B2 AQP8 ARHGAP8 ARTN ASB2 ASIC3 ATP6V1B1 AVPR1B BCL2L10 BEGAIN BIRC7 BPIFB1 C2 C2orf78 C5orf46 CACNA2D4 CACNG4 CAMK2A CAV1 CBS CCDC170 CD163L1 CD200R1 CD70 CD93 CDC42BPB CDH13 CDH6 CDHR4 CDK15 CDKN2B CES1 CFI CKM CLIC5 CLTCL1 CNTN1 COL24A1 CORO6 CRABP2 CREG2 CRH CRISP3 CTAG2 CTSV CYP27C1 CYP46A1 CYP4F11 CYSRT1 DCBLD2 DDR1 DDX53 DEFA6 DIO2 DLEU7 DLGAP1 DLGAP2 DNMT3L DRC5 EFCAB12 ENPP3 EPX EPYC F2RL3 FBP1 FCAMR FFAR4 FGF17 FOXQ1 FTO FZD3 FZD8 GAL3ST1 GAL3ST4 GGT1 GLI2 GLOD5 GNAT1 GOLGA8M GPC2 GPR162 GPR55 GPRC5C GRIFIN GSDMC GTSF1 HAPLN2 HCRTR1 HENMT1 HHIP HPD HSPB1 IGF2 IL17RE IL33R IL5RA INSRR IP6K3 IRAG1 ITGA1 KCNJ6 KCNN1 KHDRBS3 KIAA1549L KIF26B KRT17 KRTAP5-11 LCT LDLRAD2 LGI2 LGSN LMO1 LMTK3 LRP2BP LUM LY6G6C MAP10 MAP1LC3B2 MATN1 MECOM MEFV MLXIPL MMEL1 MMP19 MRAS MSC MSLN MYO18B MYO7A NETO1 NHERF2 NKAIN1 NKAIN4 NOTCH3 NPIPB6 NPM2 NTRK3 NXNL1 OR2T27 OR5D16 OTOS PADI3 PAQR6 PDE1C PDZRN3 PGC PID1 PIK3R6 PITX1 PLAAT3 PLAAT5 PLEKHA7 PLXNA2 POLR2F PTGDS PTPRT RAPGEF5 RHCG RHOXF2 RHOXF2B RNF17 RNF224 ROBO1 ROGDI RPRML SCN3A SEMA3B SEMA3D SEMA6B SERP2 SFRP5 SGSM1 SH3GL3 SHBG SIGLEC12 SIGLEC6 SLC24A4 SLC25A48 SLC25A52 SLC34A1 SLC34A3 SLC35G2 SLC44A4 SLC5A5 SLC9A3 SLFN13 SMAD1 SMO SNCAIP SNX25 SORCS3 SOX13 SPACA6 SPAG17 SPATA12 SPOCK1 SSMEM1 ST8SIA5 STC1 SULT1E1 SV2B SVEP1 SYT4 TDRD12 THBS2 THSD7A TLL2 TMEM150B TNC TNFRSF21 TNFSF12 TPK1 TRIM2 TRPA1 TRPM3 TSPAN10 UPK2 USP44 WNK3 ZCCHC18 ZNF385B

Column: 41598_2019_45346_MOESM2_ESM.xlsx-cholangio_deg-Unnamed_0
Caption: Supplementary Spreadsheet 1
Genes (212): ACOT11 ACTBL2 ADPRH AGR2 AK5 ALDH3A1 ALPK3 ANK1 ANKRD2 ANKRD65 ANOS1 APLP1 APOBEC3D ARHGAP4 ARTN ASZ1 ATP2B4 BCHE BCL2L15 BFSP1 BNIP5 BPIFB1 BTG4 C19orf33 C2CD4C C2orf15 C8orf74 CACNG8 CALHM1 CARNS1 CCDC182 CCDC187 CCDC54 CCL1 CCL25 CCNB1IP1 CDH18 CEND1 CGAS CHD5 CHGB CHODL CISD1 CKMT2 CLDN19 CLDN20 CLDN6 CLIC3 COL17A1 COL9A2 COMTD1 DDI1 DEFA6 DEPDC1B DIO3 DIPK1B DKK1 DMBX1 DNASE1L2 DNMT3L DRC11 DUOXA2 EDN2 ENDOG EPHX3 EPPK1 EVPL FAM3B FAM3D FGF12 FUT3 GALK1 GARIN1B GJB4 GJB5 GP5 GRIK3 GRXCR2 GUCY2D H2AP HAGHL HDGFL1 HENMT1 HIF3A HNRNPCL3 HOXA10 HOXA3 HOXB7 HOXC4 HOXC6 HOXC8 IFI6 IFNW1 IGF2BP1 IGFL1 IGSF9B IL1RAPL2 ISYNA1 JAKMIP2 JAKMIP3 KCP KLHDC8A KLK13 KRT17 KRT26 KRT81 LGALS7B LGI3 LIMK2 LMO3 MACROD1 MAP10 MAP1LC3A MFSD6L MROH7 MSLN MT1B MX2 MYCBPAP MYEOV MYO1A MYO7A MYOD1 MYOM3 NANOS1 NKAPL NQO1 OAS3 ODAD1 OPRD1 OR1E1 OR3A3 OR6K3 OR6N1 PADI3 PAGE1 PCDHA10 PCDHA7 PCDHGA12 PDE1C PEX5L PF4V1 PNMA3 PPDPFL PRAME PRDM16 PSG11 PSG6 PTK6 PTPRQ PVR RAB34 RBFOX1 RGS7 RNF103-CHMP3 RNF182 RSPO4 RXFP4 S100A1 S1PR5 SACK1E SALL4 SCD5 SCNN1A SERPINB5 SFN SIGLEC15 SLC16A5 SLC43A2 SLC44A4 SLC9A5 SOSTDC1 SPAG17 SRRM3 ST3GAL5 ST6GAL2 SULT1C4 TAC3 TEX19 TFAP2D TFF1 TFF3 TFPI2 TGM3 TGM5 TMCO5A TMEM151A TMEM171 TMEM210 TMPRSS12 TMPRSS3 TMPRSS4 TNS4 TRIM29 TRIM72 TRPC3 TSHR TTC16 TYMP UBE2U UGT1A10 UPK3B VASN VILL VSIG2 VSTM1 VSX1 VWA3B VWA5A ZNF287 ZNF532 ZNF578

Column: 41598_2019_45346_MOESM2_ESM.xlsx-cholangio_deg-external_gene_name
Caption: Supplementary Spreadsheet 1
Genes (213): ACOT11 ACTBL2 ADPRH AGR2 AK5 ALDH3A1 ALPK3 ANK1 ANKRD2 ANKRD65 ANOS1 APLP1 APOBEC3D ARHGAP4 ARTN ASZ1 ATP2B4 BCHE BCL2L15 BFSP1 BNIP5 BPIFB1 BTG4 C19orf33 C2CD4C C2orf15 C8orf74 CACNG8 CALHM1 CARNS1 CCDC182 CCDC187 CCDC54 CCL1 CCL25 CCNB1IP1 CDH18 CEND1 CGAS CHD5 CHGB CHODL CISD1 CKMT2 CLDN19 CLDN20 CLDN6 CLIC3 COL17A1 COL9A2 COMTD1 DDI1 DEFA6 DEPDC1B DIO3 DIPK1B DKK1 DMBX1 DNASE1L2 DNMT3L DRC11 DUOXA2 EDN2 ENDOG EPHX3 EPPK1 EVPL FAM3B FAM3D FGF12 FUT3 GALK1 GARIN1B GJB4 GJB5 GP5 GRIK3 GRXCR2 GUCY2D H2AP HAGHL HDGFL1 HENMT1 HIF3A HNRNPCL3 HOXA10 HOXA3 HOXB7 HOXC4 HOXC6 HOXC8 IFI6 IFNW1 IGF2BP1 IGFL1 IGSF9B IL1RAPL2 ISYNA1 JAKMIP2 JAKMIP3 KCP KLHDC8A KLK13 KRT17 KRT26 KRT81 LGALS7B LGI3 LIMK2 LMO3 MACROD1 MAP10 MAP1LC3A MFSD6L MROH7 MSLN MT1B MX2 MYCBPAP MYEOV MYO1A MYO7A MYOD1 MYOM3 NANOS1 NKAPL NQO1 OAS3 ODAD1 OPRD1 OR1E1 OR3A3 OR6K3 OR6N1 PADI3 PAGE1 PCDHA10 PCDHA7 PCDHGA12 PDE1C PEX5L PF4V1 PNMA3 PPDPFL PRAME PRDM16 PRSS50 PSG11 PSG6 PTK6 PTPRQ PVR RAB34 RBFOX1 RGS7 RNF103-CHMP3 RNF182 RSPO4 RXFP4 S100A1 S1PR5 SACK1E SALL4 SCD5 SCNN1A SERPINB5 SFN SIGLEC15 SLC16A5 SLC43A2 SLC44A4 SLC9A5 SOSTDC1 SPAG17 SRRM3 ST3GAL5 ST6GAL2 SULT1C4 TAC3 TEX19 TFAP2D TFF1 TFF3 TFPI2 TGM3 TGM5 TMCO5A TMEM151A TMEM171 TMEM210 TMPRSS12 TMPRSS3 TMPRSS4 TNS4 TRIM29 TRIM72 TRPC3 TSHR TTC16 TYMP UBE2U UGT1A10 UPK3B VASN VILL VSIG2 VSTM1 VSX1 VWA3B VWA5A ZNF287 ZNF532 ZNF578

Column: 41598_2019_45346_MOESM2_ESM.xlsx-melanoma_deg-Unnamed_0
Caption: Supplementary Spreadsheet 1
Genes (606): AADAC AARD ABCA10 ABCA4 ABCB1 ABCB4 ABCC3 ABI3BP ACAN ACSM4 ACTA1 ACTC1 ADAM21 ADAMTS14 ADAMTS7 ADAMTS8 ADGRB1 ADGRV1 ADRB1 AJAP1 AKNAD1 ALAS1 ALKAL2 ALPL AMY2A ANK1 ANKRD55 ANO9 AOX1 APCDD1L AQP8 AR ARG1 ARHGAP15 ARL14EPL ART4 AS3MT ASPRV1 ATP13A4 ATP2A3 ATP6V1G2 BANK1 BARHL1 BRSK2 C11orf86 C12orf42 C1QL3 C3orf49 C4B C5orf46 C7orf33 CA3 CA6 CA9 CABCOCO1 CACNG5 CADM4 CALHM3 CALN1 CAMK2N2 CATSPERB CAV3 CCDC169-SOHLH2 CCDC87 CCIN CCL19 CCL21 CCR7 CD19 CDH15 CDO1 CEACAM16 CEACAM5 CEND1 CERKL CFAP161 CFC1B CHRNA1 CHRNG CILP2 CIMIP2B CLCN4 CLDN10 CLIC3 CLSTN2 CNDP1 CNFN CNTN6 CNTNAP4 COCH COL11A1 COL11A2 COL14A1 COL16A1 COL1A2 COL28A1 COL2A1 COL5A3 COL9A2 CP CPB1 CPB2 CPN1 CPT1C CR2 CRACDL CRB1 CRH CRIP3 CRNN CSDC2 CSHL1 CSNK2A3 CSRP3 CST6 CTHRC1 CTRB1 CTRB2 CTSF CUBN CYB5R2 CYP11A1 CYP11B1 CYP11B2 CYP17A1 CYP21A2 DAB1 DACT2 DAND5 DAPL1 DCDC2 DCHS1 DEGS2 DENND2A DES DGKI DHCR24 DOK7 DPEP3 DPY19L2 DRD2 DRGX DUSP26 DYDC2 ECRG4 EFEMP2 EFHD1 EFNB3 EGR4 ELF3 EMCN EMX1 ENPP1 EPHB6 EREG ERP27 ERVFRD-1 F2RL2 FABP6 FABP7 FAM151A FAM163A FAM194C FAM24B FBXL16 FCER2 FCN2 FDX1 FEZF2 FGF17 FGF23 FGF8 FGF9 FGFBP2 FHAD1 FITM1 FLG FLG2 FLNC FMOD FOXA1 FOXD4L6 FOXF2 FOXJ1 FREM2 FSCN1 FUT3 FUT9 GABRB2 GABRR1 GALNT18 GALNT6 GALNT8 GAP43 GATA6 GCK GCKR GCSAML GDF3 GDF6 GFAP GFRA1 GFRA2 GIPC2 GJC3 GLI2 GMPR GP6 GPAT2 GPC5 GPR150 GPR17 GPRC5D GREM1 GRIA4 GRIN1 GRIN2D GSTA1 H2BW2 HAND2 HAS2 HBA2 HBM HBQ1 HCN2 HES7 HGF HHLA2 HIGD1C HOXA5 HSD3B2 HSPB7 HTR1D HTR1F HYAL1 ID3 IFNB1 IFNLR1 IGFALS IGFBP5 IGFN1 IGSF9 IGSF9B IL17B INHBA INSC INSM2 ISLR ITGA4 ITLN1 KBTBD13 KCNA5 KCNH2 KCNJ10 KCNJ11 KCNJ16 KCNJ6 KCNK15 KCNK3 KCNQ1 KCNQ4 KCNT1 KERA KIAA0319 KIF1A KLB KLHDC7B KLHL4 KLHL41 KLK14 KRT13 KRT19 KRT23 KRT4 KRT7 KRTAP19-1 KRTAP21-2 L1TD1 LAMC2 LAMP5 LCN2 LCTL LGR5 LHX3 LIX1 LMTK1 LOX LOXL2 LPAR1 LPAR3 LRRC17 LRRC74B LRRC8E LTB LVRN LYVE1 MACROD1 MAEL MAGEA8 MAGEB1 MAGEB2 MAMDC2 MAP1LC3C MAP3K15 MAP3K5 MAPK15 MAPT MAST1 MC2R MDK ME3 MEOX2 MEP1A MGARP MLXIPL MOBP MRAP MRGPRX1 MS4A1 MS4A15 MS4A3 MT1E MT1M MTUS2 MUC7 MYBPC1 MYBPC2 MYCBPAP MYF5 MYF6 MYL10 MYL11 MYL4 MYO18B MYO7B MYOD1 MYOG MYOM2 MYOT MYPN NAPSA NAT2 NCALD NCAN NCMAP NEURL1 NFATC2 NIBAN3 NKAIN1 NKPD1 NKX6-2 NLGN3 NPB NPHS1 NPM2 NPW NR1H4 NR5A1 NRN1L NRXN1 NTNG2 NTRK2 NTS NXPH1 OLFM3 OR10A2 OR10J1 OR1J1 OR1J2 OR1Q1 OR2D2 OR2M7 OR4L1 OR4Q3 OR52B6 OR5H2 OR7C1 OR8U1 OSMR OSR1 OVCH2 OXCT2 PAEP PAX5 PAX7 PBX4 PCDHGC4 PCP4 PCSK1 PCYT1B PDE3B PDILT PDPN PDZD2 PDZD9 PDZK1 PERM1 PEX5L PGAM4 PGF PIGR PITX3 PKD1L2 PKIB PLA2G1B PLA2G5 PLCH1 PLPPR1 PM20D1 PMP2 PNLDC1 PNMA5 PNMT PON1 PON3 POU5F1B PPIAL4G PPP1R1B PPP1R2B PRELP PRG3 PROM1 PROX2 PRRX1 PRSS33 PRSS35 PRTN3 PSCA PSG11 PSG2 PSORS1C2 PTGDS PTGER1 PTGES PTHLH PTPRR PTRH1 QRFP RAB33A RAPSN RARRES2 RASGRF1 RASGRP2 RASIP1 RBP5 RCN3 RELN RGN RGS16 RGS22 RGS5 RHBDL3 RND2 RNF17 RNF175 RORC RPEL1 RPS10-NUDT3 RRAD RTL3 RXFP3 RYR2 SAMD14 SBK2 SBK3 SCEL SCGB3A1 SCN5A SCRG1 SDK2 SEC14L4 SEC14L6 SELL SEMA3D SEMA3E SERPINA12 SERPINB2 SERPINB7 SERPIND1 SETSIP SFTPB SGCA SH2D4A SH3GL2 SHD SHISAL1 SHROOM3 SIM1 SLC13A3 SLC14A1 SLC16A9 SLC17A9 SLC22A9 SLC26A4 SLC26A9 SLC27A3 SLC2A10 SLC2A4 SLC30A3 SLC32A1 SLC34A2 SLC35D3 SLC47A1 SLC5A11 SLC5A4 SLC7A13 SLITRK4 SMPD3 SNAI1 SNX22 SOHLH2 SPAG17 SPANXN2 SPANXN3 SPANXN5 SPIB SPINK2 SPINK5 SPINK7 SPP1 SRPK3 STAC STAR STPG4 STYK1 STYXL2 SULF1 SULT1B1 SULT2A1 SV2B SYN2 SYNPO2 SYNPO2L SYPL2 SYT14 SYT7 TAF7L TAFA3 TAGLN3 TBX1 TBX4 TCF4 TCHH TCIM TCL1A TEX11 TFDP3 TFPI2 TG TGM1 TGM3 TGM4 TLR10 TLX1 TM7SF2 TMEM108 TMEM125 TMEM151B TMEM217 TMPRSS15 TMPRSS9 TNFRSF4 TNN TNNC1 TNNI1 TNNI2 TNNT1 TNNT2 TNNT3 TREX2 TRHDE TRIL TRIM17 TRIM39-RPP21 TRIM54 TRIM55 TRIM72 TSPAN11 TTC6 TTLL13 TUBB4A UBE2NL UGT2B7 ULK4 UNC13C UNC13D UNC45B UPK1A USP26 VASH2 VAT1L VN1R4 VPREB3 VTN VWA1 VWA5B2 WFDC1 WNT11 WNT16 ZBTB9 ZC2HC1C ZG16B ZNF385B ZNF625 ZNF728 ZNF860

Column: 41598_2019_45346_MOESM2_ESM.xlsx-melanoma_deg-external_gene_name
Caption: Supplementary Spreadsheet 1
Genes (611): AADAC AARD ABCA10 ABCA4 ABCB1 ABCB4 ABCC3 ABI3BP ACAN ACSM4 ACTA1 ACTC1 ADAM21 ADAMTS14 ADAMTS7 ADAMTS8 ADGRB1 ADGRV1 ADRB1 AJAP1 AKNAD1 ALAS1 ALKAL2 ALPL AMY2A ANK1 ANKRD55 ANO9 AOX1 APCDD1L AQP8 AR ARG1 ARHGAP15 ARL14EPL ART4 AS3MT ASPRV1 ATP13A4 ATP2A3 ATP6V1G2 BANK1 BARHL1 BRSK2 C11orf86 C12orf42 C1QL3 C3orf49 C4B C5orf46 C7orf33 CA3 CA6 CA9 CABCOCO1 CACNG5 CADM4 CALHM3 CALN1 CAMK2N2 CATSPERB CAV3 CCDC169-SOHLH2 CCDC87 CCIN CCL19 CCL21 CCR7 CD19 CDH15 CDO1 CEACAM16 CEACAM5 CEND1 CERKL CFAP161 CFC1B CHRNA1 CHRNG CILP2 CIMIP2B CLCN4 CLDN10 CLIC3 CLSTN2 CNDP1 CNFN CNTN6 CNTNAP4 COCH COL11A1 COL11A2 COL14A1 COL16A1 COL1A2 COL28A1 COL2A1 COL5A3 COL9A2 CP CPB1 CPB2 CPN1 CPT1C CR2 CRACDL CRB1 CRH CRIP3 CRNN CSDC2 CSHL1 CSNK2A3 CSRP3 CST6 CTHRC1 CTRB1 CTRB2 CTSF CUBN CYB5R2 CYP11A1 CYP11B1 CYP11B2 CYP17A1 CYP21A2 CYP2B6 DAB1 DACT2 DAND5 DAPL1 DCDC2 DCHS1 DEGS2 DENND2A DES DGKI DHCR24 DOK7 DPEP3 DPY19L2 DRD2 DRGX DUSP26 DYDC2 ECRG4 EFEMP2 EFHD1 EFNB3 EGR4 ELF3 EMCN EMX1 ENPP1 EPHB6 EREG ERP27 ERVFRD-1 F2RL2 FABP6 FABP7 FAM151A FAM163A FAM194C FAM24B FBXL16 FCER2 FCN2 FDX1 FEZF2 FGF17 FGF23 FGF8 FGF9 FGFBP2 FHAD1 FITM1 FLG FLG2 FLNC FMOD FOXA1 FOXD4L6 FOXF2 FOXJ1 FREM2 FSCN1 FUT3 FUT9 GABRB2 GABRR1 GALNT18 GALNT6 GALNT8 GAP43 GATA6 GCK GCKR GCSAML GDF3 GDF6 GFAP GFRA1 GFRA2 GIPC2 GJC3 GLI2 GMPR GP6 GPAT2 GPC5 GPR150 GPR17 GPRC5D GREM1 GRIA4 GRIN1 GRIN2D GSTA1 H2BW2 HAND2 HAS2 HBA2 HBM HBQ1 HCN2 HES7 HGF HHLA2 HIGD1C HOXA5 HSD3B2 HSPB7 HTR1D HTR1F HYAL1 ID3 IFNB1 IFNLR1 IGFALS IGFBP5 IGFN1 IGSF9 IGSF9B IL17B INHBA INSC INSM2 ISLR ITGA4 ITLN1 KBTBD13 KCNA5 KCNH2 KCNJ10 KCNJ11 KCNJ16 KCNJ6 KCNK15 KCNK3 KCNQ1 KCNQ4 KCNT1 KERA KIAA0319 KIF1A KLB KLHDC7B KLHL4 KLHL41 KLK14 KRT13 KRT19 KRT23 KRT4 KRT7 KRTAP19-1 KRTAP21-2 L1TD1 LAMC2 LAMP5 LCN2 LCTL LGR5 LHX3 LIX1 LMTK1 LOX LOXL2 LPAR1 LPAR3 LRRC17 LRRC74B LRRC8E LTB LVRN LYVE1 MACROD1 MAEL MAGEA8 MAGEB1 MAGEB2 MAMDC2 MAP1LC3C MAP3K15 MAP3K5 MAPK15 MAPT MAST1 MC2R MDK ME3 MEOX2 MEP1A MGARP MICOS10-NBL1 MLXIPL MOBP MRAP MRGPRX1 MS4A1 MS4A15 MS4A3 MT1E MT1M MTUS2 MUC7 MYBPC1 MYBPC2 MYCBPAP MYF5 MYF6 MYL10 MYL11 MYL4 MYO18B MYO7B MYOD1 MYOG MYOM2 MYOT MYPN NAPSA NAT2 NCALD NCAN NCMAP NEURL1 NFATC2 NIBAN3 NKAIN1 NKPD1 NKX6-2 NLGN3 NOX5 NPB NPHS1 NPM2 NPW NR1H4 NR5A1 NRN1L NRXN1 NTNG2 NTRK2 NTS NXPH1 OLFM3 OR10A2 OR10J1 OR1J1 OR1J2 OR1Q1 OR2D2 OR2M7 OR4L1 OR4Q3 OR52B6 OR5H2 OR7C1 OR8U1 OSMR OSR1 OVCH2 OXCT2 PAEP PAX5 PAX7 PBX4 PCDHGC4 PCP4 PCSK1 PCYT1B PDE3B PDILT PDPN PDZD2 PDZD9 PDZK1 PERM1 PEX5L PGAM4 PGF PIGR PITX3 PKD1L2 PKIB PLA2G1B PLA2G5 PLCH1 PLPPR1 PM20D1 PMP2 PNLDC1 PNMA5 PNMT PON1 PON3 POU5F1B PPIAL4C PPIAL4G PPP1R1B PPP1R2B PRELP PRG3 PROM1 PROX2 PRRX1 PRSS33 PRSS35 PRSS50 PRTN3 PSCA PSG11 PSG2 PSORS1C2 PTGDS PTGER1 PTGES PTHLH PTPRR PTRH1 QRFP RAB33A RAPSN RARRES2 RASGRF1 RASGRP2 RASIP1 RBP5 RCN3 RELN RGN RGS16 RGS22 RGS5 RHBDL3 RND2 RNF17 RNF175 RORC RPEL1 RPS10-NUDT3 RRAD RTL3 RXFP3 RYR2 SAMD14 SBK2 SBK3 SCEL SCGB3A1 SCN5A SCRG1 SDK2 SEC14L4 SEC14L6 SELL SEMA3D SEMA3E SERPINA12 SERPINB2 SERPINB7 SERPIND1 SETSIP SFTPB SGCA SH2D4A SH3GL2 SHD SHISAL1 SHROOM3 SIM1 SLC13A3 SLC14A1 SLC16A9 SLC17A9 SLC22A9 SLC26A4 SLC26A9 SLC27A3 SLC2A10 SLC2A4 SLC30A3 SLC32A1 SLC34A2 SLC35D3 SLC47A1 SLC5A11 SLC5A4 SLC7A13 SLITRK4 SMPD3 SNAI1 SNX22 SOHLH2 SPAG17 SPANXN2 SPANXN3 SPANXN5 SPATS1 SPIB SPINK2 SPINK5 SPINK7 SPP1 SRPK3 STAC STAR STPG4 STYK1 SULF1 SULT1B1 SULT2A1 SV2B SYN2 SYNPO2 SYNPO2L SYPL2 SYT14 SYT7 TAF7L TAFA3 TAGLN3 TBX1 TBX4 TCF4 TCHH TCIM TCL1A TEX11 TFDP3 TFPI2 TG TGM1 TGM3 TGM4 TLR10 TLX1 TM7SF2 TMEM108 TMEM125 TMEM151B TMEM217 TMPRSS15 TMPRSS9 TNFRSF4 TNN TNNC1 TNNI1 TNNI2 TNNT1 TNNT2 TNNT3 TREX2 TRHDE TRIL TRIM17 TRIM39-RPP21 TRIM54 TRIM55 TRIM72 TSPAN11 TTC6 TTLL13 TUBB4A UBE2NL UGT2B7 ULK4 UNC13C UNC13D UNC45B UPK1A USP26 VASH2 VAT1L VN1R4 VPREB3 VTN VWA1 VWA5B2 WFDC1 WNT11 WNT16 ZBTB9 ZC2HC1C ZG16B ZNF385B ZNF625 ZNF728 ZNF860
